Paper: PMC9499749
Source: Rummagene, which extracts columns of genes from supplementary tables. Genes are given as human symbols even where the study used another organism, and not in the table's order.

Column: CMMM2022-7102736.nxml--ID
Caption: with independent prognostic correlations were obtained, including eight mRNA, one lncRNA, and one miRNA (**Table 4**)  Multivariate Cox regression analysis of differential expressed RNAs correlated with cholangiocarcinoma prognosisMIR99AHGMIR25ELF4LDHDC6AGXTCKAP2LABCG2LZTS1PARPBP
Genes (8): ABCG2, AGXT, C6, CKAP2L, ELF4, LDHD, LZTS1, PARPBP
